Paper: PMC7310061
Gene lists read by software from the paper's tables and supplementary files (Rummagene). Names were converted to human gene symbols, whatever the organism studied; row order is not kept.

Column: 12917_2020_2395_MOESM2_ESM.xlsx-GOup-Unnamed_8
Caption: list of Reactome pathways terms and the list of genes is shown in the **supplemental table**  Additional file 2. Supplemental tables for gene ontology analysis
Genes (9): ADAMTS4, COL3A1, IGFBP3, COL16A1, COL15A1, EPHA6, PLAU, COL4A2, ROBO3

Column: 12917_2020_2395_MOESM2_ESM.xlsx-GOup-Unnamed_9
Caption: list of Reactome pathways terms and the list of genes is shown in the **supplemental table**  Additional file 2. Supplemental tables for gene ontology analysis
Genes (13): MMP14, EPHA6, COL27A1, LAMC2, COL3A1, LUM, SEMA5B, PAPPA, COL16A1, SERPINE1, LAMA4, COL5A1, COL4A2

Column: 12917_2020_2395_MOESM2_ESM.xlsx-GOup-Unnamed_10
Caption: list of Reactome pathways terms and the list of genes is shown in the **supplemental table**  Additional file 2. Supplemental tables for gene ontology analysis
Genes (13): COL27A1, COL3A1, LAMA4, PLXND1, ARHGEF28, IGFBP2, ITGA2, COL24A1, CDSN, ADAMTS14, COL16A1, COL5A1, ADAMTS4

Column: 12917_2020_2395_MOESM2_ESM.xlsx-GOup-Unnamed_11
Caption: list of Reactome pathways terms and the list of genes is shown in the **supplemental table**  Additional file 2. Supplemental tables for gene ontology analysis
Genes (14): LAMC2, COL3A1, COL27A1, COL24A1, SERPINE1, ITGA2, PLXND1, COL4A2, COL5A3, SPP1, MMP14, CLTCL1, ADAMTS9, ARHGEF28

Column: 12917_2020_2395_MOESM2_ESM.xlsx-GOup-Unnamed_12
Caption: list of Reactome pathways terms and the list of genes is shown in the **supplemental table**  Additional file 2. Supplemental tables for gene ontology analysis
Genes (13): SEMA3A, COL3A1, COL4A2, PLOD1, SPP2, COL5A3, COL6A1, ARHGEF28, LAMC2, COL24A1, COL5A1, PAK3, ADAMTS6

Column: 12917_2020_2395_MOESM2_ESM.xlsx-GOup-Unnamed_13
Caption: list of Reactome pathways terms and the list of genes is shown in the **supplemental table**  Additional file 2. Supplemental tables for gene ontology analysis
Genes (12): LAMC2, COL4A2, COL5A2, PLOD1, COL5A3, FAM20C, SEMA3A, COL3A1, EPHB1, COL5A1, ADAMTS7, SERPINE1

Column: 12917_2020_2395_MOESM2_ESM.xlsx-GOup-Unnamed_14
Caption: list of Reactome pathways terms and the list of genes is shown in the **supplemental table**  Additional file 2. Supplemental tables for gene ontology analysis
Genes (12): COL5A1, COL3A1, IGFBP6, COL5A3, ITGA6, ADAMTS4, COL4A2, EPHB4, COL6A3, COL5A2, SPP1, ADAMTS14

Column: 12917_2020_2395_MOESM2_ESM.xlsx-GOup-Unnamed_15
Caption: list of Reactome pathways terms and the list of genes is shown in the **supplemental table**  Additional file 2. Supplemental tables for gene ontology analysis
Genes (8): ADAMTS14, COL5A3, COL6A1, FGF23, COL4A2, COL5A1, DDR2, COL6A3

Column: 12917_2020_2395_MOESM2_ESM.xlsx-GOup-Unnamed_16
Caption: list of Reactome pathways terms and the list of genes is shown in the **supplemental table**  Additional file 2. Supplemental tables for gene ontology analysis
Genes (7): COL6A3, COL4A2, COL5A1, CAPN2, DOK4, COL6A1, COL5A2

Column: 12917_2020_2395_MOESM2_ESM.xlsx-GOup-Unnamed_17
Caption: list of Reactome pathways terms and the list of genes is shown in the **supplemental table**  Additional file 2. Supplemental tables for gene ontology analysis
Genes (7): DOK4, COL6A1, COL6A3, COL5A1, SPP1, COL5A2, COL5A3

Column: 12917_2020_2395_MOESM2_ESM.xlsx-GOup-Unnamed_18
Caption: list of Reactome pathways terms and the list of genes is shown in the **supplemental table**  Additional file 2. Supplemental tables for gene ontology analysis
Genes (5): COL27A1, COL5A3, SPP1, COL6A3, COL5A2

Column: 12917_2020_2395_MOESM2_ESM.xlsx-GOup-Unnamed_19
Caption: list of Reactome pathways terms and the list of genes is shown in the **supplemental table**  Additional file 2. Supplemental tables for gene ontology analysis
Genes (5): CAPN2, COL5A3, COL6A3, COL24A1, COL6A1

Column: 12917_2020_2395_MOESM2_ESM.xlsx-GOup-Unnamed_20
Caption: list of Reactome pathways terms and the list of genes is shown in the **supplemental table**  Additional file 2. Supplemental tables for gene ontology analysis
Genes (6): COL6A1, ITGA6, COL5A2, LUM, CLTCL1, SPP1

Column: 12917_2020_2395_MOESM2_ESM.xlsx-GOup-Unnamed_21
Caption: list of Reactome pathways terms and the list of genes is shown in the **supplemental table**  Additional file 2. Supplemental tables for gene ontology analysis
Genes (7): DPYSL3, COL6A3, ITGA5, CLTCL1, ITGA2, COL5A2, TLL1

Column: 12917_2020_2395_MOESM2_ESM.xlsx-GOdown-Unnamed_10
Caption: list of Reactome pathways terms and the list of genes is shown in the **supplemental table**  Additional file 2. Supplemental tables for gene ontology analysis
Genes (5): VRK1, CCNE2, ESCO2, ORC1, UROD

Column: 12917_2020_2395_MOESM2_ESM.xlsx-GOdown-Unnamed_11
Caption: list of Reactome pathways terms and the list of genes is shown in the **supplemental table**  Additional file 2. Supplemental tables for gene ontology analysis
Genes (5): CCNE1, LPIN2, CDC6, UROS, MIS18BP1

Column: 12917_2020_2395_MOESM2_ESM.xlsx-dge_up-GENENAME
Caption: list of Reactome pathways terms and the list of genes is shown in the **supplemental table**  Additional file 2. Supplemental tables for gene ontology analysis
Genes (615): CYB5D1, B3GNT9, ADARB1, HAO1, RFLNB, MEGF6, STAC, HSPA12A, COL3A1, PRSS23, EEIG2, TRPM4, NUDT14, VGLL4, SPATA6L, PISD, COL5A1, COL5A3, RASSF10, SNX21, EXT1, FNDC1, SLC25A30, HOXD3, RPGRIP1, LGR6, SLC26A5, POGK, COL15A1, CLU, TEAD2, MXRA5, CDH13, COL1A1, ADAMTS7, ADCY3, DMC1, TFPI, EDNRB, PLAUR, SMPDL3A, DRC10, PITX2, ROBO4, PIEZO2, CYGB, TAGLN3, EBF2, PDXK, NXPH3, PECAM1, RGS1, FSD1, ADAMTS14, EGLN3, HSPA1B, GPRC5B, CDH5, CD34, ECE1, ITGAV, CYTH3, GTF2IRD1, MINAR2, SIPA1L2, MCAM, GPR161, ELK3, KITLG, CCDC180, EPHB1, LRRC32, PLEC, SLC2A1, SLC16A8, TAFA5, KDELR3, MYO10, FRMD6, IGSF8, ACTG1, MEST, PTGIS, SOX12, SLC16A3, ITGA6, CIART, ACOT7, ALCAM, BDNF, CBR3, SCG3, NHSL1, JAG1, VASN, ZSCAN2, SPRY4, ABHD17B, ADGRL2, EPHA6, ANO1, PTPN14, FOXL1, TGFB1I1, DRAXIN, MDFI, CBY1, DYSF, ABLIM3, ARHGEF40, HOXD4, PRRX1, SNCB, PDZD7, MEOX2, ADAM12, SOX18, ITGA11, HTRA3, LDB2, HOXB9, WASF1, KDR, CA12, TICAM1, SPACA6, STRA8, PRSS53, OXTR, CELSR3, BAIAP2, ZSWIM4, MCC, NAV2, IER5L, LHFPL2, PDE1C, ANXA2, SLC41A1, PLAU, PLEKHA4, CCDC33, KIF26B, EOGT, ATP8B1, WSCD1, SPTBN4, SLC24A4, ZMAT4, ARHGAP18, AFDN, SACK1F, CMTM3, KIF3C, TMIE, FANK1, SEMA6D, POU2F3, TIAM2, AIPL1, YIF1B, JUP, DDR2, DGKH, MYCT1, IL3RA, FNBP1L, IGFBP2, OSBPL5, SPP1, EBF4, LHX6, EFNB2, LRP12, DLL4, VSIG2, SEMA6B, MMP16, S1PR3, ADAMTS12, CD276, STK36, POU1F1, IGSF23, IRAK2, INHBA, SPRY1, SEMA3C, COL24A1, PLEKHG4, BNC2, COL16A1, CAMTA1, NTAN1, TIMP1, CHI3L1, SHROOM2, FLT1, GSG1, CCDC73, IQUB, TMPRSS5, IQSEC3, EFHC1, UBTD1, ID4, THOP1, VASH2, FKBP10, JAM3, COL6A1, CX3CL1, MAMLD1, CREB5, CORO2B, DIO3, ESAM, CAPN9, HNF1B, ECSCR, EGFLAM, DSC3, MORN5, PPM1F, ST6GAL2, PDPN, OTOA, FBLN2, FBXL7, CLTCL1, PVR, PAX9, VAT1L, PPFIA3, LZTR1, NCR3LG1, NHERF2, KCNN3, GPNMB, ATP2B4, LAMA4, ST6GALNAC6, SNCG, SLC26A6, MINDY4, OLFML2B, TJP3, POSTN, P3H4, TNNI1, CEMIP, CCDC80, ADAMTS5, DDAH2, NOL3, POLR1G, SHMT2, GREM1, BCAP31, CAV1, TNFSF18, TMC7, CYP27C1, PMEPA1, ENAH, HOXA5, PGF, GALNT18, ELOVL7, FOXC2, FSIP1, PLEKHG2, FSCN1, P4HA2, ITGA2, CREB3L1, ANGPTL5, TSPAN18, ARHGAP31, SOBP, MYZAP, SCN2B, HOMER3, EHF, RAB34, SLC16A5, IGFBP3, HIP1, PAPPA, CD109, TRIM9, DNM1, HOXA4, SH3BP4, MMP19, NOTCH1, ROBO1, MMP14, FILIP1, MFSD2A, FOSL1, SERPINB6, WWTR1, ENG, CD9, LYPD3, ANGPTL4, DIP2C, GDPD1, GRHL2, MYL6B, SEMA3F, DDIT4, INPP4B, TUBB6, RAB3B, SEMA3A, HLX, TMEM184B, WDR54, BMAL2, CTTNBP2NL, MORN3, ANXA5, SNAI1, SERINC2, LHX1, ATP1A4, C10orf90, CFAP52, TRIM47, SLC39A12, TOX2, ERG, CERS4, SPP2, PARP3, DENND6B, CTIF, CDH20, CTHRC1, NOX4, TACC2, APOD, NUAK1, CD248, BAALC, GXYLT2, VEGFC, FAM20C, LAG3, CDSN, COXFA4L2, RAB7B, FZD2, TAMALIN, PARD6G, COL21A1, IGSF9B, RASGRF1, STC1, CRTC3, NICOL1, PTHLH, LRRC17, AREG, LIF, TNS4, PLXNA2, GRIN2D, ARHGAP21, SOX13, CGREF1, HACD1, CD93, PLXND1, CENPV, BCL9L, DDC, RGS20, PAX8, TBXA2R, DKK3, RRAS, DCHS1, ENO1, PDE3A, SYN1, RCN1, TLL1, TMEM45A, MAGED2, FN1, RETREG1, LURAP1L, ETV4, LZTS2, PCDH12, ZNF703, SERPINH1, SELE, HTRA1, PALD1, TM4SF18, PHLDA1, PRND, GPC1, ARHGEF15, SPSB1, UNC5B, CUEDC1, PHC2, STRIP2, TFPI2, PFKP, CYP26B1, PDGFRB, EFS, EPHB4, ZFHX3, DRC9, SHOX2, HOXD10, EEPD1, ITPKC, PIMREG, FLRT2, MAP1B, ARHGEF28, TEAD1, SOX4, MPP3, ADM, CDC20B, DPYSL3, SYDE1, P2RY2, RGS5, LTBP4, CACNB3, CCL7, TMEM59L, SHISAL1, MOGAT2, FBLN1, FAM124B, FAM131C, APOE, LRRC36, CFAP263, COL4A1, MSX1, SYT7, ZNF697, CDH2, COL27A1, PRTFDC1, NDRG4, EHD2, ANGPT2, COL5A2, HOXA3, PLIN3, GNG11, AHNAK, HOOK2, UGDH, IGFBP6, SEMA5B, LAMC2, DLGAP1, CTNNA1, CCDC85C, ARMC5, DSC2, ITGA7, RAB13, MPIG6B, TGFB3, PAK3, LUM, PDE1A, GREM2, STAP2, GDF6, HSPA12B, TJP1, DSEL, ADAMTS6, NECTIN2, PROCR, CAV2, FJX1, DYNC2LI1, TAS1R2, DAB2, GLDN, HSPH1, CCL2, FOXP4, LMO1, PLK2, CAPN2, PHLDB1, ARHGEF10, CDKN1A, KCTD14, TEAD4, GALNT16, CTTN, RIN2, SERPINE1, MAST4, PTCH2, ALDH1L2, PKD1, MAP7D1, NIBAN2, AFAP1L1, ROBO3, FAM20A, RGS16, SHANK1, HOXA9, ACVRL1, PEX11G, STARD9, NMNAT2, LRRC74B, CEP89, ADAM15, KCNH5, SIX1, COL6A3, CDC42BPB, BGN, C19orf44, FGF23, JCAD, DLGAP4, BMP2, IGDCC4, PIAS3, GALM, LDLRAD2, CCN6, SYNPO, GGN, LPL, STX4, PDLIM1, PTPRB, NAV1, SH3PXD2B, CIDEA, PRCD, CA14, PRKD1, DLC1, CPNE2, HIC1, COL4A2, PGR, AGPAT2, ADAMTS4, CARD10, IRX3, GLIS2, FAM114A1, GPI, UGGT2, MEX3D, LZTS1, PLEKHG5, TSPAN15, HSD17B14, SPARC, EGFL7, BNIP3, ADAMTS9, LMCD1, PLOD1, N4BP3, MCIDAS, CORO1C, APLP1, EHD4, DIPK2B, ITGA5, CPXM1, TULP2, CUBN, PDE10A, MGAT3, DDAH1, PLCD1, NFIL3, RABAC1, PLOD3, RNF152, NIPA1, CLDN34, APBB2, EMP1, DOK4, LUZP1, EMCN, MLXIPL, HAS2, MMP28, GSC, MAGIX, TBC1D8B, LURAP1, COL1A2

Column: 12917_2020_2395_MOESM2_ESM.xlsx-dge_down-GENENAME
Caption: list of Reactome pathways terms and the list of genes is shown in the **supplemental table**  Additional file 2. Supplemental tables for gene ontology analysis
Genes (276): MAP7, STAG2, ERN1, CRADD, MYRIP, ATAD5, TAC3, NWD2, RALGPS2, OXCT1, ABCB7, JCHAIN, NUP50, XPR1, BPIFB4, PLEKHA6, HBS1L, HECTD3, FOCAD, CCNE1, HEBP1, BARD1, SLFN14, TNFRSF17, USP20, ANP32B, CDC6, CPEB4, DGKG, MTR, PFKFB2, MACO1, NAP1L4, EPDR1, SVOPL, LRBA, KAT7, ARHGEF39, EXOG, ACADSB, PIGN, TCP11L2, DPF3, OLFML3, MAGT1, ATG14, CDC25B, TUBA8, LGALSL, FLACC1, TMEM245, MED12L, NUCKS1, TRAK2, TMEM184C, SLC23A1, VRK1, PCNX2, RP9, USF3, SLC16A7, HERC1, RANBP10, APEX2, AMMECR1, BIRC5, DNAH2, F11, DNASE2, ESCO2, HAGH, TMEM131, KCNMB3, TMEM131L, HECTD1, DEK, WDR59, FECH, SLC15A2, TMEM164, NDUFS3, SLC22A4, SLC25A37, FRG1, RAE1, DCLRE1C, CA2, WNK1, RGSL1, SLC36A1, RSAD2, PCK2, CCDC18, TLCD1, TIMD4, FAM78A, PMM1, DUT, ARID3B, CNIH4, SLC35A2, SAXO6, GALNTL5, USP35, PIP5K1B, CPOX, SDE2, CCNDBP1, TNRC6B, PLA2R1, DCAF12, PCTP, VPS13A, SEC11C, ASCC2, TMPO, FUT8, TAB3, CFAP251, CCNE2, UBE2T, UBE2H, PRR3, NIM1K, DNAJC6, CMAS, GLTP, NEK2, TFDP2, PSIP1, VDAC3, TFR2, NFATC3, BUB3, KIF20B, EIF2AK1, DCUN1D1, ADK, RNF123, SPTB, HIPK1, OTUD5, PFKM, E2F2, DYRK3, COPS3, RHBDD1, ZNF484, NATD1, XPO7, NCAPG2, UROS, HSH2D, HMBS, SFT2D2, STRADB, PPM1B, NUGGC, IQSEC2, TFRC, PIM2, TSPO2, FAM180B, ASB1, STMN1, RRM2, H2BC12L, MCEE, ARMC3, ATG4A, SOX6, GCH1, HECTD4, TBX19, MOB1B, USP14, SEL1L, ALG8, CCNA2, FBXO3, AZIN2, POU2AF1, TXLNB, USP15, DCLRE1A, MIS18BP1, DDI2, MAP3K19, ALAD, HP1BP3, ASPM, CTSE, TENT5C, RNF11, KDM8, TBCEL, MINDY3, AFF3, NEMP1, KNSTRN, NCAM2, PCYOX1, SLC2A8, ZCWPW2, NVL, ACAT1, FRRS1, RELL1, ERICH6, SLC22A16, ZNF326, FBXO5, DCK, NT5C3A, ORMDL3, TXNDC11, TECTA, TBC1D8, ELMO3, PHIP, BRD8, ACSL1, LMOD2, SLC12A6, ACSBG1, CNTN1, BCL11A, TXNDC5, FBXW4, LPIN2, ARHGEF38, TNFRSF13B, USP7, NOL4, GPBP1L1, SLC25A21, SLC38A11, WRN, G6PC3, ORC1, PDCD4, BSDC1, ANKLE1, TRIM10, HERC4, KIAA0586, TSPAN2, UROD, POU2AF3, DECR2, RAB10, BLK, PRXL2A, PITHD1, CBFA2T2, CEP55, CDKN2C, MBNL3, GCLM, MRPS31, KCNQ5, MYO1A, CUL5, CUL4A, PRELID2, CRYBB1, NUP37, MMP21, KYAT3, DENND4A, USP1, WDR26, TXNL1, BTG4, ENPP4, ARMC8
